Paper: PMC2241646
Source: Rummagene, which extracts columns of genes from supplementary tables. Genes are given as human symbols even where the study used another organism, and not in the table's order.

Column: 1471-2105-8-386.nxml--Gene
Caption: We applied the module network to infer the complete topology for a network of **1**  Differential genes in complete dataset and among E-genes: The first column shows the number of all genes with Benjamini-Hochberg false discovery rate [8] ≤ 10%; the second column the number of all genes with at least 1.5-fold disregulation; the third column the number of all genes with f1-density > 1 (effected genes). The last two columns show statistics among the selected E-genes (see Methods Section): the number of E-genes with false discovery rate ≤ 10% and with f1-density > 1AKT1AKT2BCL2CCNG2DDR1ESR1FOXA1GDF15GPR30HSPB8LOC120224STC2XPB1
Genes (11): AKT1, AKT2, BCL2, CCNG2, DDR1, ESR1, FOXA1, GDF15, GPER1, HSPB8, STC2

Column: 1471-2105-8-386-S2.txt--XBP1
Caption: The microarray data was normalized on probe level using a variance stabilization transformation [**2**]  Additional file 2Egenes. list of E-genes used for network inference for our data  Click here for file
Genes (74): ARL6IP1, AUP1, BAMBI, BEAN1, BTBD9, BZW1, C3orf49, CALCR, CAVIN2, CD226, CDK6, COPS2, DUSP11, EIF2S1, ELOVL5, ERCC6L2, FRAS1, GANAB, GLRA3, GMFB, GNB1, HABP4, HDAC4, HUWE1, KAT6B, LAD1, LAPTM4A, LRRC28, LRRK1, MATN2, MCMDC2, MPV17, MRPL40, MRPS2, MRPS9, MSH3, MST1R, NLRX1, NPM1, OCLN, PANK4, PDCD6IP, PIK3R5, PLEKHG1, PRR14L, PRRX1, PSMB2, QKI, QSER1, RBBP7, RBMX2, RBP2, RIOX2, RNASEH2B, RTF1, SEC11A, SLC22A14, SMARCA1, SOCS5, STK11IP, TNKS, TOLLIP, TRAF3IP2, TRAK2, TRAPPC12, TRUB1, TXNL1, UBL3, USP34, UST, YPEL3, YWHAG, ZC3H15, ZSCAN26
